Gene lists read by software from the paper's tables and supplementary files (Rummagene). Names were converted to human gene symbols, whatever the organism studied; row order is not kept.

Genes (9): EGFL7, HOXD11, LAMA4, LMAN1L, MYBPH, MYO1D, SCARB1, SORBS1, SULF1
Column: v1.xml--Gene_Name

Paper: PMC3725975
